Source: Rummagene, which extracts columns of genes from supplementary tables. Genes are given as human symbols even where the study used another organism, and not in the table's order.

Genes (694): AAK1, ABCA6, ABCF1, ABHD12, ABI3, ABL2, ABRACL, ACADVL, ACE, ACP5, ACTB, ACTG1, ADA, ADA2, ADAM28, ADAMDEC1, ADAP2, ADAR, ADGRE5, AIF1, ALDOA, ALOX5AP, ANXA1, ANXA2, ANXA5, ANXA7, AOAH, APLP2, APOBEC3A, APOBEC3C, APOE, APOL6, APP, ARGLU1, ARHGAP18, ARHGDIB, ARID5B, ARL6IP1, ARPC3, ARRDC1, ASAH1, ASPH, ATF5, ATOX1, ATP1A1, ATP1B3, ATP5F1A, ATP5F1B, ATP5F1E, ATP5MC3, ATP5ME, ATP5MG, ATP5MJ, ATP5MK, ATP6AP1, ATP6AP2, ATP6V0B, ATP6V0D1, ATP6V0E1, ATP6V1E1, ATP6V1F, ATRAID, B2M, B4GALT5, BCAP31, BHLHE40, BLVRA, BRIX1, BSG, BST2, BZW1, C1GALT1C1, C1QB, C1QC, C1orf162, C1orf54, C3AR1, C5AR1, CA2, CALM1, CALM2, CALM3, CALR, CAPG, CARD16, CASP1, CCDC85B, CCL2, CCL24, CCL3, CCL3L3, CCL4, CCL4L2, CCL7, CCL8, CCRL2, CCT8, CD14, CD151, CD164, CD300E, CD300LB, CD36, CD37, CD40, CD44, CD47, CD48, CD53, CD58, CD63, CD68, CD74, CD82, CD83, CD86, CD9, CDC37, CDC42EP3, CDK5RAP3, CEBPA, CEBPB, CES1, CFD, CFP, CHORDC1, CHST11, CIMAP1B, CISH, CLEC12A, CLEC2B, CLEC4A, CLEC4E, CLIC1, CLN3, CLN5, CLN8, CMPK2, CNIH4, COPS9, CORO1A, COX6A1, COX7C, CRCP, CREB5, CREG1, CSF1, CSF2RA, CSF3R, CST3, CTSA, CTSC, CTSD, CTSH, CTSL, CTSS, CTSZ, CWC25, CXCL10, CXCL8, CYBA, CYBB, CYC1, CYP27A1, CYTH4, DAD1, DBI, DCAF13, DDIT4, DDOST, DDRGK1, DDX5, DERL1, DERL2, DNAJB11, DNAJB9, DNAJC3, DNASE2, DNPH1, DOCK2, DOK2, DPP7, DPYSL2, DPYSL3, DRAP1, DTX3L, DUSP1, DUSP2, DUSP6, DYNLT1, EGR1, EIF2AK2, EIF3I, EIF4A1, EIF4EBP1, ELOB, EMC3, EMC7, EMP1, EMP3, ENO1, EPB41L3, EPSTI1, ERN1, ERP29, ERP44, ETS2, EVI2A, EVI2B, EVL, FAM133B, FBP1, FCER1G, FCGR2B, FCGR3A, FCGRT, FCN1, FERMT3, FGL2, FKBP2, FPR3, FRG1, FTL, FUCA2, FXYD5, FYB1, G0S2, G6PD, GAA, GABARAP, GADD45B, GADD45G, GAPDH, GAPT, GBP1, GBP4, GCH1, GGH, GHITM, GLA, GLIPR1, GLUL, GMPR, GNG5, GPR108, GPR183, GPR65, GRN, GSN, GSTO1, GSTP1, HAVCR2, HCAR2, HCAR3, HCLS1, HCST, HELZ2, HERC5, HERPUD1, HEXB, HLA-A, HLA-B, HLA-C, HLA-DMA, HLA-DMB, HLA-DPA1, HLA-DPB1, HLA-DQA1, HLA-DQA2, HLA-DQB1, HLA-DRA, HLA-DRB1, HLA-DRB5, HLA-E, HLA-F, HM13, HMGA1, HNMT, HNRNPA1, HNRNPA2B1, HNRNPDL, HNRNPM, HSD17B11, HSP90AB1, HSPA5, IAH1, ICAM1, IER2, IER3, IFI16, IFI30, IFI35, IFI44, IFI44L, IFI6, IFIT1, IFIT2, IFIT3, IFIT5, IFITM2, IFITM3, IFNGR1, IFNGR2, IGSF6, IK, IL10RA, IL13RA1, IL1B, IL1R2, IL1RN, IL2RG, IL3RA, IL4I1, INHBA, IRF2, IRF2BP2, IRF7, IRF8, ISG15, ISG20, ITGAL, ITGAX, ITGB2, ITM2B, JMJD6, JUN, JUNB, KCNN4, KCTD12, KDM6B, KLF10, KRT10, KRT7, KYNU, LACC1, LAIR1, LAMP2, LAP3, LAPTM4A, LAPTM5, LAT, LAT2, LCP1, LGALS3, LGMN, LILRA2, LILRB1, LILRB2, LILRB3, LILRB4, LIPA, LMAN2, LMNA, LPAR6, LRPAP1, LSM6, LST1, LY6E, LY86, LY96, LYN, LYSMD2, LYZ, M6PR, MAFB, MAFF, MAN2B1, MBOAT7, MDH1, MESD, METTL1, MFSD2A, MGST1, MGST3, MILR1, MKKS, MMP9, MNDA, MPEG1, MRPL1, MRPS22, MS4A4A, MS4A7, MSR1, MT1F, MT2A, MX1, MX2, MYDGF, MYL12A, MYL6, MYO1G, N4BP2L2, NAAA, NAGK, NBN, NCF1, NCF2, NCF4, NCK1, NDUFA13, NDUFA9, NDUFB8, NDUFS7, NECTIN2, NEU1, NFKBIA, NMI, NPC2, NPL, NPM1, NRP1, NRP2, NT5C3A, NUBP1, NUCB1, NUMB, OAS1, OAS2, OAS3, OASL, OCIAD1, OCSTAMP, ORC4, ORMDL2, OS9, OSCAR, OST4, OSTC, P4HB, PA2G4, PAPSS2, PARP12, PARP14, PARP9, PCMT1, PDIA3, PDIA6, PECAM1, PFN1, PGK1, PILRA, PIM3, PKM, PLA2G7, PLAUR, PLBD1, PLD3, PLSCR1, PLXNC1, PNN, PNPT1, POLR2L, POR, PPDPF, PPIB, PPM1G, PPM1N, PPT1, PRDX1, PRDX4, PSAP, PSENEN, PSMA1, PSMA2, PSMA3, PSMA4, PSMA6, PSMB1, PSMB10, PSMB3, PSMB8, PSMB9, PSMC1, PSMC4, PSME1, PSME2, PTGER4, PTGIR, PTPRC, PTPRE, PYCARD, QPCT, RABGAP1L, RASGEF1B, RASSF1, RBM39, RBM8A, REEP5, RER1, REX1BD, RGCC, RGL1, RIN2, RNASEK, RNASET2, RNF144B, RNF19B, RNF213, RNH1, RPL12, RPL18A, RPL21, RPL30, RPL34, RPL35A, RPL39, RPL41, RPL7L1, RPLP1, RPLP2, RPN2, RPS12, RPS13, RPS15A, RPS16, RPS21, RPS23, RPS27, RPS27A, RPS28, RPS29, RPS3A, RPS8, RSAD2, RTCB, RTN3, RTN4, S100A4, S100A6, S100A8, S100A9, SAMD9, SAMD9L, SAMHD1, SAMSN1, SAR1A, SAR1B, SASH3, SAT1, SCAMP2, SCARB2, SCO2, SCPEP1, SDC2, SDHD, SEC62, SELENOS, SERF2, SERPINA1, SERPINB1, SERPINE1, SF3B1, SGK1, SH3BGRL3, SHFL, SIGLEC1, SIGLEC9, SIL1, SLC11A1, SLC16A3, SLC1A5, SLC25A5, SLC26A11, SLC35B1, SLC35F6, SLC38A2, SLC3A2, SLC43A2, SLC43A3, SLC50A1, SLC75A1, SLC7A11, SLC7A7, SLC8A1, SLC9A9, SLFN5, SMCHD1, SMS, SNRPB, SNRPB2, SNX10, SOCS1, SOCS3, SON, SP110, SPATS2L, SPCS1, SPCS2, SPG21, SPINK1, SPINT1, SPNS1, SPP1, SPPL2A, SRGAP2B, SRGAP2C, SRGN, SRSF5, SRSF7, SSB, SSR1, SSR2, SSR3, SSR4, STAT1, STAT2, STMP1, STXBP2, SUMO3, SURF4, SYNC, SYNGR2, TALDO1, TAP1, TARS1, TBXAS1, TCF25, TCF4, TCIRG1, TECR, TENT5A, TGFBI, TIMMDC1, TIMP1, TKT, TM4SF19, TMA7, TMBIM4, TMBIM6, TMCO1, TMED10, TMED2, TMED9, TMEM176A, TMEM176B, TMEM205, TMEM208, TMEM219, TMEM242, TMEM50A, TMEM59, TMSB4X, TMX2, TNFAIP3, TNFRSF18, TNFSF10, TNFSF13B, TNFSF14, TOR1A, TPM3, TPT1, TRAFD1, TRIB1, TRIM13, TRIM22, TSC22D1, TSPAN31, TSPO, TUBA1B, TUBB, TUBB4A, TUFM, TWF2, TXNIP, TYMP, TYROBP, UBB, UBC, UBE2L6, UBXN4, UCP2, UNC93B1, UQCR11, UQCRH, USP18, UXS1, VAMP5, VAMP8, VDAC2, VIM, VMO1, VMP1, VSIR, WAS, WIPF1, XAF1, XBP1, ZBED11, ZC3H12A, ZFP36, ZNF622, ZNF7, ZNG1A
Column: 41598_2020_78250_MOESM2_ESM.xlsx-S1A-Gene
Caption: Supplementary Information 2

Paper: PMC7713135
